Source: Rummagene, which extracts columns of genes from supplementary tables. Genes are given as human symbols even where the study used another organism, and not in the table's order.

Genes (18): NTRK1, MAPK3, PLK1, MAP2K1, GSK3B, PIM1, PAK1, KIT, MET, ROCK1, BRAF, EGFR, IKBKB, FGFR1, AKT1, AURKA, PIK3CA, PTK2
Column: oncotarget-06-1507.pdf-0-KINOME_scan_Gene_Symbol

Genes (22): ABL1, EGFR, MAPK3, PAK1, MAPK14, GSK3B, CDK19, AKT1, IKBKB, BRAF, PIM1, AURKA, PLK1, KIT, MAP2K1, FGFR1, PIK3CA, NTRK1, JAK1, PTK2, ROCK1, MET
Column: oncotarget-06-1507.pdf-0-Entrez_Gene_Symbol

Paper: PMC4359310
